Paper: PMC9297641 (part 27 of 92)
Source: Rummagene, which extracts columns of genes from supplementary tables. Genes are given as human symbols even where the study used another organism, and not in the table's order.

Column: 12920_2022_1306_MOESM3_ESM.xlsx-GO_gene_sets_used_in_the_GSEA-Unnamed_68
Caption: Additional file 3. GO and KEGG gene sets used in the GSEA
Genes (1822): RNF149, GPSM3, PTPRF, ETFA, STUB1, COL4A1, NXN, SMPD2, EOMES, TMEM107, PSMB2, RTTN, PMAIP1, PLXND1, CDKL5, ATIC, SIRT1, KCND1, FGFR3, CNTNAP2, FBXO5, DCUN1D5, CCDC47, GALNT4, KLF6, RFPL1, ANKRD27, PRDM1, RABGEF1, HAAO, MRPS28, SMAD3, PTPRO, PATZ1, KIF1B, OTOF, SOAT2, GNAQ, TNFRSF13B, NHERF4, MYO5A, SUPT6H, SLC35D1, CTNNA2, OCRL, TUBB3, ATF4, TRAF7, PRKAB2, LHX1, SERPINB6, DOCK8, GRPR, CD55, DVL1, LDLR, CTSK, ACE2, TRIM62, SLC7A7, BTK, EP300, FZD3, DUSP3, LFNG, TAS2R39, MAX, PSMB7, RUNX1, TALDO1, GNAI3, FAM111A, NFKBIA, SOCS1, OXSR1, JUN, ITGB8, SNRPB, KCNG2, PCCB, IFT140, DHX29, OAT, AQP2, ACHE, WDR73, PLP1, DSC2, LCK, GNA12, PIK3CA, NDE1, PHF20, PLAG1, ITK, TOR1A, LAMB2, PIK3R2, PMPCB, MED12, STAT5A, MRPL23, SLC19A1, CTBP2, RTKN, ATP6V1B2, CAV1, CSF1R, RNF152, CREBBP, FKBP8, STX12, EIF4EBP2, GALC, RPL19, PSMD13, RNASET2, PROP1, MPST, C1QL3, DDX3X, ZNFX1, SLC30A5, LAMP1, NTF3, PKD2, COL14A1, CCL19, MAPK10, IRS1, SGPL1, MBTPS2, PSEN2, CIITA, YY1, PSMD9, SBDS, RELN, CPEB2, HSPG2, PAK3, NKD1, MAFB, FECH, SATL1, NCSTN, TFG, RAD51, SLC6A9, NSUN2, OSGEP, TRPS1, BAG5, DDIT4, MFHAS1, KPNA6, STOM, GSN, TERT, CENPF, ALAS2, TMED4, SLC29A1, PIGZ, NCAPG2, OR5M3, PIGT, TUBGCP2, LGMN, GLI3, SIPA1L3, NFIX, PTAFR, DOT1L, FLII, SESN2, NLGN3, LRRC8A, HARS2, FRMPD4, PMPCA, DNM3, REL, CR1, NCR1, ACIN1, PIK3C3, SCN4B, PIGL, CHST11, FLOT2, MAPK8IP2, INSR, TPX2, AHI1, PLAA, FASLG, RP9, LRP6, PHB1, RORA, GIMAP2, LBP, NEK10, SMO, APC, DNAH5, RRM2B, GBE1, TBX21, PRTFDC1, LSM14A, KCNMB1, PARD6G, TAOK1, CD86, CATSPER2, USP38, SCAMP5, HERC2, SLC11A1, FAT4, KLHL22, PINK1, TFDP3, HLA-DQA2, COG4, B3GAT3, SLC8A1, GPAA1, AEBP1, CHMP2B, GBA1, FGFR4, COPS4, RTN4R, CHST13, ATP6V1E1, RTN4IP1, OGT, SLC1A5, ZNRF2, PPP1R3E, PRKCQ, CDKN1B, HDAC9, CENPH, PLGLB2, PFN2, CTSZ, RYR1, SLC35A1, HHEX, MYL2, IGFBP7, POLG2, FHL1, VCAM1, MUC20, PPP2R1B, OR5L2, DNAJC18, RPS4X, TRIM36, NFE2, EGFR, SOCS5, GCH1, IRF1, APOBEC3F, RIPK1, PCYT1A, LARP1, FOXQ1, SLC9A7, WNT9A, CDH1, HAVCR2, MAN2B1, S100A12, DOCK10, KCNK18, TRAPPC2, DHCR24, DPF2, RAB18, SACS, ATAD3A, GSTP1, LIMK1, COL1A2, GATA5, REN, RRM1, STX10, COL1A1, NPHP4, TNNI3, MAP3K7, APOBEC3B, LPA, SLC37A1, DPYD, GPR15LG, KNTC1, PTGES2, HP, ERCC4, EXOC4, PIGH, VPS4B, IFT172, MPZ, GNAI2, ALOX12, RBM22, PTEN, AIRE, TTN, GLB1, HDC, SMARCA4, ARG2, ELN, RAD23A, SCO1, ISL1, CTLA4, LRRK2, TNFAIP3, EFTUD2, B4GALT4, COPS2, PIGN, FKBP1B, SPG7, HSPA2, GYG1, PSMF1, FGF21, RSU1, DEAF1, GLDN, DLL1, DAG1, PIK3CD, SCD, TIMP2, TREX1, NDUFV1, POMT1, TAPBP, RACGAP1, SCO2, TCOF1, FOXB1, COX7B, COG2, MMP9, EFEMP2, NUCKS1, VGF, SMS, FOXC1, CFH, PDGFRA, LTA, SEMA5B, PIK3R1, GRWD1, KMO, WNK3, RIPK2, AGRN, CALM1, XRCC3, ATP6V0B, ARF1, SMARCE1, PIM3, DERL2, BOP1, TXNRD1, SNCA, SMG1, PIP5K1A, SH3GL1, STAR, SLC24A3, C1QBP, CYP26B1, AXL, DTNBP1, MPP1, HDAC2, TMEM64, SLC25A1, NGLY1, PSMD4, EIF2AK3, NUF2, PEX26, NEK4, FANCG, MYLK, TGFBR2, CLASP1, DHX33, PIK3CB, CGB7, GLA, GABRD, SIX4, PRDM8, ALDH3A2, MLH1, KIF5B, SEC24C, NMT2, GREM1, SOS1, GPX1, PNKP, PARL, PPP1R15B, NR1D1, BRF1, P2RX7, JMJD1C, ABCA3, PRKCI, CDK5R2, DHX38, MRPS24, PRF1, CACNA1A, ITGA2, FGF1, ITGA4, SLC5A5, DBN1, JAK1, CD4, SNIP1, COL9A3, SLC13A4, HLCS, RPS28, PPIB, SORT1, NR1I2, MCM5, TRPC5, MRPS35, SF3B3, GPC4, LEPR, ABL2, SPRY4, TGM1, PALS1, ANGPTL4, GMNN, PRPF3, HCLS1, SLC26A6, JPH3, DNAI2, SWAP70, KCNAB2, MGAT5, STIL, GALNT2, LAMB3, IL1B, GP6, TAF1A, NDP, KCNQ1, LDLRAP1, SPHK1, FOXJ1, SATB2, EGF, TBCE, ARHGAP4, FLCN, TMEM70, GPR35, CLIC2, ACTR10, CSHL1, TMIE, PHIP, BTLA, EBP, ZC3H10, SYK, CYFIP1, ZDHHC7, C5AR1, ID2, TXNRD2, LGALS3, VHL, RBM10, SLC5A8, PDGFB, ATP2A1, MITF, DBR1, KCNE3, SGCA, BCL3, DHX36, BRAF, CYP26A1, OXTR, KLHL24, EIF2AK4, PTPN11, NHLRC2, ZBED1, GMPPB, LTBP3, PSMC1, PACS2, ABCC6, IL4, CPT2, KLHL7, MYC, MYSM1, CUL7, PRMT7, PCCA, HMGCL, TMF1, HTR3A, EIF4G1, CDK5R1, CNOT6L, RPL6, PITPNC1, SMARCD3, PDE6G, CRNN, NPPA, MYH7, FKBP7, SLC39A10, WDR41, TRAF3IP2, FOXH1, HTRA2, FLI1, EPHB1, PIGA, ECM2, SEMA3A, AMACR, TNR, RPL26, PEX11B, ABCG1, CCNT1, TRIM58, SRC, CLCN7, PFKFB2, PIK3R5, F7, LANCL2, PTPN2, CYP2U1, HESX1, TRAPPC5, CXCL11, SPTLC2, FGF23, TRIM54, PRKAA1, MSN, REV3L, TAP1, EPB41L4B, ERLIN2, CRB2, TPM3, RAB11A, DDX51, NEFH, COQ7, SSB, JAG1, SULT1A3, AFF4, ZFP36L1, MUC4, OR4D1, HADHB, EEF2K, ANTXR2, BMAL1, RPA1, GRB10, PAX2, KCNQ2, USP47, THADA, ABCE1, ZFYVE27, CD19, SDCBP, USP46, RASGRP1, UQCRFS1, BLK, RNF13, RPA2, PTBP1, NCF1, DYRK2, TRAK2, NEUROD2, RUVBL1, PANK2, TBC1D20, CHST3, CEP63, IRF4, STX7, IL18, AP1S2, CFLAR, HIPK4, GRSF1, NF1, GSTM3, ZDHHC1, GALT, LRRTM2, ELL, MS4A3, PDHA1, SLC67A1, EPHA4, ROPN1B, TGIF1, MAP1B, LYZL6, ZBTB7B, TRPV1, CCR7, ENO2, NUP54, FYN, TRAK1, GLS2, SGCG, FRG1, DPM3, ACTB, BCL2L12, CACNA1D, SCN9A, SEMA3F, CYBB, SYT11, RPS27L, IFNA21, GFI1B, EPB41L5, IFNA10, PIF1, DDX6, PTPRS, IL15, SORL1, EPB41L2, CYP1B1, KRTAP10-11, GRIN2A, ATP6V0A1, CCNE2, ECEL1, PRKAG2, LYN, TOMM40L, LDB3, VPS4A, RBM4, BPGM, ERCC8, RET, SEMA4C, FBXO22, GAL3ST4, FOXP1, MAP6D1, CRKL, ELK1, BIN1, CXCL14, FOS, IL21, DHFR, MS4A2, E2F7, PSMC5, HIPK2, HUWE1, TRPV4, NTRK2, PSME4, SLC23A1, DSP, CD96, INVS, HDAC4, XYLT1, HLA-DQB2, MACF1, CBLB, P2RX3, KCNK3, HADHA, ACSL4, RTEL1, STXBP1, CRX, DNMT3A, RPL27, SCNN1G, RDH11, CLPB, ARPC1B, WDR19, PSMA4, SLC35B4, RPLP1, EFNA1, EEF1E1, DPM1, MUSK, POPDC1, RPS14, PTN, KLHDC2, MYOZ1, SH2D2A, GCLM, CXCL12, GRIK2, INSIG1, ACACB, PARP11, CPAMD8, CLN6, CXXC1, P2RY1, NPPC, SLC2A4, STEAP3, RIMS3, BAZ1B, SMARCAD1, CCL4, HMGB2, LXN, AMIGO3, PABPC1, CRAT, EIF2S3, CLEC5A, DYNLL2, MYH3, MLH3, POMGNT1, CTNNB1, ITGB3, UBQLN2, RASD2, NPM1, LNPEP, MYH11, DAPK3, ALKBH8, ARF4, NCF2, GOLGA1, ACAD9, SMYD2, SMARCAL1, AGTR2, PTPN13, DPYSL2, ITGB1, TNFSF15, TWIST1, GSK3A, KIF14, CAPZA2, PTPRM, PLCG2, IGF1, GNE, DSG4, WIPF1, SQSTM1, PPP3CA, ELOVL3, PON2, TP53, GATA1, RBM15B, PPP2R1A, UBE2S, FLNA, TOM1L2, GSTA4, FEZ1, IL2RA, C19orf12, ING1, KIF5C, BCORL1, CLSTN2, HTN3, MN1, IFT52, CEP55, PIGV, EIF2B2, ALG14, ELAVL4, CASK, SOS2, SIRT2, GATA2, SULF1, FBXW11, GNAT1, MAP3K5, RAD52, CORO1A, TRMT1, HLA-DPB1, COL6A3, TNFSF12, FSCN1, SLC15A2, WT1, ACTA2, DDHD1, ZMPSTE24, DNAJB13, CFTR, RNASE10, RFC2, EVC2, NARS2, MECP2, HSPA8, CDSN, BPHL, GML, UBE2V1, RRN3, GATM, DOCK1, SLMAP, LHX4, PSMD2, PTCD2, HSPA1B, FOXF1, GLRA1, RIT1, KRT6A, PALM, HBG2, NPR2, SLC6A4, GSTO1, SHANK3, INPP5F, G6PC3, NPC1L1, FXYD1, SKIC2, WWOX, OFD1, TMCO1, SPARC, PRDM14, FBXO31, ATG5, KCNB1, JAM3, POLA1, SMC3, MSTO1, PCK2, MPO, COBL, RPS29, SSH1, SDHB, FOXE3, DKK1, WAS, MIS12, ZDHHC2, PJA2, PPP5C, CDH15, PSMA2, GPR26, LDOC1, LMNA, EED, ILDR1, OPRD1, YY1AP1, MTHFD2L, BAD, TK2, PRKACA, ZNF365, ALG9, AP1G2, PTK2B, SH3PXD2B, ATP1A1, SLC9A3, HIF1A, BACH2, RPL23, AIG1, ANXA1, CHMP1B, FFAR2, SREBF1, IFT20, NLGN4X, IL1RAPL1, DKC1, ZBTB7A, PPP3CB, CLCNKB, TCF12, SETDB1, CYP21A2, KEAP1, MEIS1, ECHDC2, ABCA4, AKR1D1, DDX5, RAB11B, NPHP3, SMARCC2, TG, ICAM1, CUBN, WASL, ESRRB, GTF2H5, DSCAM, NOS1, GNAL, SPRY2, RARG, NCOR1, IQSEC2, SIRT6, UBTF, RECQL5, ADRA1D, STAC, REST, SPHK2, HLA-G, HYLS1, C9orf72, G6PD, TMSB4X, TTF1, AGTPBP1, PLK1, LMOD1, POLR1D, SLC4A5, MC1R, FARS2, TPRKB, F11R, HSP90AB1, MNS1, NT5C2, SCN5A, CHRNE, POR, PTPN3, ATP8A2, POU2AF1, CCL2, DPYSL3, CTSC, GPD1L, PSMD7, UMOD, TGFBR1, CCL23, PLB1, FANCF, RYR2, NCR3, CLIC5, LIG1, RAN, ERCC6, AQP1, ITGAM, VAC14, SCAP, ITGA6, PIK3R4, KIR3DL1, DDX28, SETBP1, ENPP1, SLC12A2, AIFM1, CLN8, TACR1, ATAD1, NIPBL, F2R, PGAM1, GPT2, TINF2, CLDN18, SMARCD1, C12orf57, DHCR7, KIF15, TCL1B, LETM1, FANCE, FOLR1, KCNQ3, AVPR1A, MYBPH, POLE, SHH, HLA-DOA, PEPD, OVOL2, RPL27A, SMAD7, TNFRSF1B, TNFSF4, COG1, PSMB9, LMOD3, HPRT1, ATP7A, ADNP, PRNP, TULP3, MMRN2, GRIN2B, DAPK2, USH2A, SLC9A1, KRAS, BRD2, PLA2G7, YEATS2, BNIP3, CPLX1, HLA-DRA, FADD, OGG1, TAF1, ATP1B3, CDH23, CNKSR3, MT1X, RPS5, GATA4, LRP1, CTR9, ADCY4, NRG1, GP1BB, IGFBP1, CUL4B, GNB5, UBR1, MKS1, ARRB2, DYNLT1, EIF4G2, SENP3, GTF2H1, THOC3, PPIA, PPP4R1, FBN1, TRAPPC3, IFT80, ADRB2, ADCK1, SFXN4, CYP1A1, ZFX, IL7R, VEGFA, ACVR1, FBXL6, PSMA5, EFHC2, NME1, NLRP1, UBOX5, GRK5, FHL2, DHX9, SRI, CBL, LBR, B3GALNT1, PEX16, RAB9B, BMP6, UPB1, PRKAR1A, LPL, INPP5E, PICALM, MFSD8, STAG2, CHSY1, SLC20A2, JAK2, TRIM24, UBB, TSLIG3A, DSG1, RPS15A, SERPINB7, FANCA, FOXP3, IKBKB, IFNG, AOAH, SIN3A, SACM1L, PLTP, RPS27A, NOLC1, C6orf89, KIAA0753, PUS7, LEPROT, LRSAM1, MAPRE3, UNC13A, RAF1, GOSR1, CX3CR1, RFWD3, CACNB3, ACTG1, KLHL8, HCCS, MAN1B1, MYH9, MEN1, PLSCR4, POLR2J2, SLC23A2, RBP1, FRZB, RPS26, AKAP8L, GLUL, TFDP1, RIN3, VASP, FOXC2, IMPACT, PSMD12, GRIPAP1, CELSR3, MRPL32, NTNG1, DST, ODC1, SSH2, BUB3, GFM2, IQGAP1, PRKDC, SLC25A19, DAXX, MSX2, FLT4, GSK3B, GMFB, CAND1, LPIN2, RAB11FIP5, COL5A1, EHMT1, DNAH8, KCNJ15, PSMA6, HSPB1, C1S, IRF6, ATP6V1F, SLC30A10, LIMK2, PEX19, PNKD, SASH1, LMX1B, SIT1, MTRR, CTDP1, DNASE1L3, NPHP1, KCNH3, PPHLN1, RGS2, ITGB1BP1, BRS3, TRPC6, ZNF683, PAF1, SLC26A1, TTL, BCOR, HLA-DRB1, MYO7A, PHKG2, P2RX4, MTCP1, OTUD4, LARP7, NCOA1, EPS8, AGMAT, PSMA7, SHMT1, CASQ1, BSCL2, PTGIR, ERC1, KLF9, CLCF1, CYB5A, BANK1, RPS20, OAS1, LTF, SLC7A8, TSPAN14, HDAC6, HYAL4, SEMA3E, RBM8A, PRKCA, KRTAP23-1, OPN1SW, BIRC3, BTC, ZC3H14, DPY19L2, PLA2G2D, PSMD10, PMM2, MMP2, FABP5, FGF18, PRKCH, AKT1, NUP85, LPGAT1, NFRKB, ATXN10, APOL1, EPHA1, EMD, GOT2, JUP, FBXL15, BACE2, TBX18, GDI1, GPSM2, ATM, FBXO6, MEF2C, IRAK4, SLC39A3, SRCAP, WWC1, NRAS, BCL10, VIL1, IRF5, FANCL, ECHS1, PSMA1, SFRP2, G6PC1, OBSL1, B3GNT5, RAPGEF1, DLG4, MYO1C, WNT2, BMPR2, MCTP2, KIF3B, CHD4, CAT, SLC12A9, GK, ORMDL3, F9, CLEC7A, CYP19A1, DRC9, RDH5, TBC1D10A, HEY2, CDT1, CHN1, SMPD3, ATP11B, TBCD, IL12RB1, CEP152, GZMB, CEACAM1, RARA, SOD1, ANLN, PITPNM1, SLC4A1, PYCR2, LEP, C14orf39, ORM2, TCP1, POLG, SETD1A, HLA-B, OTOR, CAPZA1, ABHD5, POLR2D, MAPK11, RFC1, ATF7IP, ADIPOR2, DYSF, SLC25A12, EPB41L1, CCL5, GADD45A, HMBS, CYB561, WDR26, DPEP2, GNMT, ERCC5, FES, COMMD9, SRF, CAMK2G, SPTA1, NDUFA9, IL27, IGF1R, AMIGO2, ATP13A2, PECR, GPR101, ARG1, EML4, HMOX1, LRP5, KCTD7, MEGF8, FGF2, ACSM3, PPM1J, ARID1A, FBXO9, CHMP2A, NUPR1, FXN, CACNA2D2, GANAB, VAMP1, MYCN, PEX3, MORC2, ISG15, ALPL, RGS4, SMAD5, TIMM13, PDE4B, RPL34, TRPM6, ARC, NTSR1, XKR6, COPG2, ERCC2, HECTD1, AXIN2, PEX5, TP53BP2, PRAM1, ERCC1, HSD17B3, ILK, DES, SMARCB1, ALKBH5, KIF22, IFNGR1, CEP290, B2M, LMBR1, IL10, DCN, SCARB1, PLXNA3, STXBP2, NAB2, BAMBI, PPARG, BMP2, WNT10B, PLOD1, RBMS1, MAS1, EIF4E2, RAP1A, TGFB3, CD47, FAM3A, MAG, SLC6A12, APOM, POLR2C, NTRK1, IK, ARF6, PLOD3, CAD, GLRX5, PROS1, SLC36A1, MAPK3, TERF2, PCSK9, ALDOA, TFRC, PLK4, MINK1, NKX3-1, SMAD4, GHRL, DCC, SLC6A8, NOG, IRAK1, CNOT6, DBNL, RAC1, USP48, UBQLN1, ADAMTSL2, ZIC2, TTLL1, SCFD1, ALDH18A1, UPF3B, DAP3, USP9X, TBX3, DNAL1, MAD2L1, FH, NDUFB6, GRN, MLKL, PLCB2, RECK, DVL3, SMARCA2, RP2, ALDH8A1, TRIM34, TFE3, MRPS10, PRKCD, ABCB4, PPP1R14B, TGFB1, INSL3, CYP2W1, FGA, ATRX, AGER, GDF3, MNAT1, DISC1, CCNB1, GPI, SDHD, HK2, PDK3, FBXO38, CHAT, LMTK2, POMT2, ANGPT2, ATP6V0A2, SUCLG1, FAH, RPL5, TMTC3, TRPM4, MCCC1, JAK3, MDM4, TMEM38B, PTRH2, RSAD2, DIAPH1, PHPT1, NGFR, FRMD4A, C4A, IL11RA, LTA4H, SKIC8, PDXP, APP, INPP4A, HOXB4, CCNY, TRAF2, BLM, CHMP6, ATPAF2, TRIP13, HSPA5, IRX3, PLA2G3, NPTN, GAS6, FZD2, KCNN3, RERE, VPS53, NDUFB7, GGA3, PTPRC, FKRP, PPP1R12A, PHEX, BMP8B, TRIB3, F2RL1, SLC6A1, ACY1, SNX30, CYP2C8, WRN, SEMA4A, SAMD4B, FDPS, HACE1, RPS19, RPL10, ADRA2C, TPD52L1, PTGS1, MKRN3, CCL25, TRIP4, DENR, SIL1, CHRNB1, ALDH5A1, HRH2, DLX1, IGLL1, PTDSS1, ENG, CALCR, SKI, HRAS, KCNRG, TMOD3, TRIM21, CNOT1, AURKA, NR2C1, SET, SFRP1, DLX4, SV2A, AKT3, INHBB, BAX, WNT11, UBE3A, PCNA, CUL3, FBXW7, LMO4, ATP6V1A, SDHA, TSEN54, NUP153, HDAC3, PEX14, DPH1, UACA, PINX1, NCBP1, OR12D2, TBK1, TBL2, AMPD3, MSH2, REEP1, SCN3A, BCL2A1, FKBP10, GCKR, NBN, CD46, CRYBA4, ADRA1B, POLR2G, RAC2, MARK2, FGL1, ESR2, NDUFB1, CSPP1, CDC14B, GPAM, SENP2, WNT1, PHLDB2, SLC44A1, KRTAP13-4, CASP3, SH3GLB1, SLC26A2, C1GALT1C1, HAP1, ASCC1, KRT1, SPINK6, PPFIA1, S100A9, EEF1G, FOXF2, SFPQ, MAP2K7, TBP, KCNJ2, GIT1, ALDH1B1, MRPL36, PDGFC, PSMB10, MID1, IL12A, SHC4, CCNK, GSS, CHD7, IL22, DAPK1, PHACTR4, ABCA2, FCN1, SLC5A2, SPTBN4, TPM1, PAPSS2, CALR, BRCA1, PRDX2, CD36, SPATA19, NAP1L5, COL12A1, LIF, PEX13, LSM1, SLC25A22, HOXA6, SSR4, OPCML, SPOP, CBFB, PFDN5, HK1, SAFB, TRPC7, OPRM1, PPCDC, TCF4, LZTR1, OR2M4, FOLR3, XPA, SPN, HSD17B4, SOX13, LGI2, LAMA3, NSD1, DNAH1, TNF, EXOSC10, PHOX2B, DNAJA1, SEMA7A, MAP1LC3B, XRCC4, PCOLCE, TMEM67, KDR, SDC3, GLI1, TPR, GNAT2, NF2, SLC1A4, LAX1, TSPO, NKIRAS1, NDUFA1, GALK1, CYP27A1, USP21, NUDT17, SCNN1D, DHX37, PPARD, GATA3, MYOD1, HYAL3, STS, RARB, CEP192, FOXK2, PAWR, DYRK1A, XBP1, ARHGEF10, TRIO, ADAR, SP2, THBD, RASA3, YEATS4, PEX1, MTR, ANG, SON, GAS1, PPP2R3C, ADAM17, THBS1, VPS35, DNM2, EDN1, VAMP3, OXCT1, COL9A1, COASY, MKKS, BCL11A, IL6, APOA1, RPS17, ZC3H12A, KLF4, PSMB5, RAB34, PPP2R3A, ALG11, GFPT1, ARX, DTL, CPEB3, MYO9B, RUFY3, FTO, LSM7, PML

Column: 12920_2022_1306_MOESM3_ESM.xlsx-GO_gene_sets_used_in_the_GSEA-Unnamed_69
Caption: Additional file 3. GO and KEGG gene sets used in the GSEA
Genes (1813): BAX, CXCL9, TNFRSF13B, DDX21, TCF7L2, TBX3, SH3KBP1, MAD2L1BP, YY1, PIP5K1A, WDR1, NDUFS4, RPS14, ACP2, NDST2, CDK5R1, SNAP25, TUBB8, RIPK4, GNMT, FZD2, PDGFRA, PSAP, SNX14, ING2, ANTXR1, HLA-DRB3, KCNQ2, ARL13B, STX1A, PRKCZ, LEMD3, F9, TLR2, TGFA, PSEN1, NPPA, TFDP2, GSS, HSPA1A, TNPO3, DOCK8, PEPD, NGLY1, AMOT, ATN1, SNTA1, DYRK2, RHOG, DAZ2, SMARCAD1, GMFB, ALG5, ZBTB17, DHX37, PRKAG3, ROBO3, FBXO8, TXNDC2, NCSTN, DDX11, JUN, KIAA1614, RAP1B, SPA17, PAX8, PROK2, AVP, PIGN, DNMT3L, FLT4, DMAP1, DAPK3, AMACR, VCP, VPS13B, SRC, ERCC3, ITGA1, PHF21A, SPACA1, NCOA6, CYP1A1, NUPR1, GAL, IVL, ALDH1A2, GLI3, HEXA, FAM111A, SLC1A5, GFM2, SMARCD2, FIBP, TRAF6, SCN10A, SIRT6, DPF2, PTEN, SERPINE1, GLS, RPN2, DHX16, BMAL1, AHR, RPS24, PPP3CA, GOT1, SCT, HSP90AA1, ART4, SMARCE1, FJX1, CDC6, PDGFRL, LIG4, POMT2, GRIK2, NPHP4, CXCL11, L2HGDH, CLEC7A, KCNK13, GSTM1, SETDB2, TBX20, FFAR3, NPM1, TTBK2, PCNA, CDCA8, NQO1, POLR1C, SNCA, F7, VAPA, KLRC1, RAB1A, HAO1, EPS8L3, HTR1A, NRCAM, SLC12A4, CYP4F12, PEX26, MAG, ESRRG, EPOR, TBC1D2B, MLC1, BTRC, FXYD3, FUCA1, RAB3D, OXTR, TRADD, BLM, GIT1, NT5M, PDE4D, TBL1XR1, SYTL2, USP8, GNAT2, PTK2B, RUNX2, ASCC1, G0S2, PPARG, GML, ATG5, OSM, TFAP4, IFNG, ENTPD1, EFNA5, EGF, PAWR, REST, SLC10A7, RCN3, TFAP2A, SREBF2, PGK1, TRIP13, DNAJA4, PPP1CA, PAX2, SMARCA5, TAF15, KALRN, EIF2AK3, FBF1, RARG, SHMT2, IVNS1ABP, GATA4, DHX30, RECK, TBC1D20, SAMD9L, STK11, ADAM17, SLC38A2, HK2, CBL, EXOSC10, CASK, PSMA2, ASAH2, GBA1, HLA-C, EML5, SRI, PRMT2, LGALS9, PPP2R5A, BCL10, APOC2, RPS6KA3, BBS7, IFNA13, MEIS2, RNF168, MADD, ADNP, PIK3CB, RNASEH2A, GNAO1, MC1R, TRDN, FGF21, PACSIN1, DBN1, ARRB2, FOXI1, CD47, EIF2B4, POP5, DET1, IRF8, MSH2, PIGS, DMRTA2, GPSM2, DLST, ZNF593, SARS2, POLR1D, RPA1, CALM1, SNIP1, GGCX, GK, PDK2, DISC1, HOXA7, CLCF1, CEP135, RPA2, PRPF8, FBP1, IGFBP3, BCAS3, COX8A, RAD50, NFKBIZ, C19orf12, FH, RGS4, GOLGA2, AKR1B1, EIF2AK4, ITGB2, ADM2, SPATA7, CCDC8, CLTC, SEMA4A, EDN1, GEMIN8, MAP3K7, HIVEP2, SEMA5A, EXT1, APOC1, GDNF, FGF17, ASNS, IL10, SNRPB, CCND3, INS, PLCB4, ARX, TRIM14, BMP2, RAB11A, RNF43, EFTUD2, EREG, DNAJA3, ACHE, PHF6, CUL3, PARD6B, COG7, EEF2, SCP2, PSMD3, MCTP2, PPP3CB, F11, CHRNB1, ODAD4, PEX11A, KIF20A, MYO9A, TMOD1, PRKAG2, CRLF1, TBX15, RPL35A, TUBG1, VAMP3, E2F1, TYROBP, LDB1, MANBA, ZIC2, PKN2, HLA-DRA, COL2A1, ANXA3, PTPN22, NDUFA9, MME, COPZ1, TOR1A, MAPRE1, MAPK13, RPS4Y1, GPAA1, ABCG1, DERL3, EME1, PROKR2, RBPJ, SLC10A2, RPS23, MRPL12, PSMA7, FBXL18, ISL1, ITGB1BP2, PPP6C, JAK2, NIPBL, ERCC1, LGMN, IDH1, DNMT3B, DEFA1, PIGA, KCNG2, GSK3A, KCNA1, AIP, ARF6, GSK3B, LTF, HPS1, SUPT5H, SCYL1, GTF2I, RNASET2, CD44, RAB9B, PPOX, HSP90AB1, REEP4, ELOVL7, IL18, GOLGA4, TGFB3, CYP26B1, PEX16, IL18RAP, TMEM127, STAT1, RRM2B, RBMX, G3BP2, RAD9A, POLR2D, NF1, GAMT, NEFL, FKBP1A, ACTB, GNB1, PIGG, NSF, CERKL, PPM1F, RBP2, KYNU, SOCS7, TLK2, DVL3, POMC, ITGB3, THAP1, SLC2A1, GALT, SCRIB, ZNF366, TRAF1, GAA, CLTCL1, MTNR1B, WDR19, IRS2, CCDC22, SERPINA1, P2RX1, MAP2K5, CXXC5, ATP8B1, UQCRFS1, TNFAIP3, SLC25A4, ARL6IP1, RCHY1, ISLR2, DYRK1A, IRAK4, F13A1, YAP1, RTN4IP1, INCENP, CCL8, AIM2, PTTG1, GOPC, RAB23, IDUA, ARHGEF2, PPP3CC, PLEKHM1, ENO1, SLC6A13, EIF2S2, MTO1, CDH15, MID1IP1, SF3B1, IL1RAPL1, RRM1, GSTP1, HADHA, PAN3, GNA15, HES5, EED, SAR1B, DDIT3, FGF13, PYCR1, NUMB, NUP88, STS, P2RY1, FBXW7, CCT5, COL13A1, ATG16L2, TAF2, POT1, DENND3, ERBB2, PLOD2, ARL3, PDSS2, CREB3L1, CLDN5, MAK, KRTAP19-6, GNE, MCM6, RAP1A, PHEX, CNTNAP1, GYG1, ETFB, CHRNG, LIPC, DSCAM, RPLP2, CEP152, PPP2R3C, QRSL1, OTOF, LMAN1, MRPL50, GPR35, SYNJ1, FANCC, RIF1, ATP2B4, ENO3, PROS1, SYP, ALOX5, EPHA1, UROS, RORA, PTPRC, PDZD11, MTHFD1, TSPO, CSPP1, BCOR, CCDC91, IFT80, FEV, MRPS14, MYO1C, GTF2H2, NOS1, VAV2, PISD, RELN, TAF1, FGB, ADAMTS16, DUT, WDFY3, GNPTAB, APRT, CEACAM1, PRKAA1, FLI1, PAM, THADA, PACS2, CD14, SIRT1, SPIRE1, IL5, PRPH, NOS3, NRAS, UBE2V2, KLHL7, PKD2, APBA3, RORC, ATP1B1, U2AF1L4, SERPINE2, HTRA2, ERCC8, PGAM2, USH2A, MYH7, CDC14A, WDR24, EXOSC2, AIRE, PRKACA, COX6B1, SEMA5B, TGM2, ZNF335, GLRA1, PPP2R1A, IL27RA, PIM3, CTNNA1, DACT1, TOX, PPIL2, ECE2, CREBBP, DRD5, PLA2G6, CLEC12B, SIM1, NDUFV2, SKIL, DCC, TWIST2, MAD2L2, HTATSF1, LOXL3, ENPP2, PEX14, KIAA0753, LSM8, DAG1, LPL, TF, CLEC14A, PSMA3, NTSR1, IL4, PPP1R9B, KCNK4, ANXA1, OAS2, NDUFB7, HSD17B4, TIMM22, ATG4B, KCNN2, TRPV4, MAP3K11, GHSR, L1CAM, YTHDF2, ADRA1A, TFDP1, ETS1, ATM, COG4, JAK3, RERE, KLF15, SLC25A12, LMNB1, EGR2, ASAH1, TSPAN7, HCK, PTPN2, KL, DMPK, RAC2, LARS2, NTNG1, RB1, CDC73, KRT18, GNB5, IRF5, GPR68, MYH3, TRIM63, CNTNAP2, FOS, CTLA4, ARG2, CSNK1A1, FOXC2, DDX3X, EIF4G1, PRKCE, AKT2, ACTN1, FANCD2, NDUFS2, LOC102724197, CAPN7, CD74, NCF1, SHOC2, SLC34A3, CNOT7, FLNB, WBP2, DDX24, EXT2, INSIG1, PKP1, CTSG, PSMA8, PLXND1, COX7B, MED12, RPL7, RPL30, GAS6, MXI1, DYNC2LI1, HPS4, ARG1, TPX2, DCLRE1C, IL2RA, PRC1, MTHFD2L, C2, TLR9, CNTN6, SDHC, HLA-G, NUDT18, GRN, CLOCK, GAS1, JAG1, CDKN2A, RPL5, MARK2, AHSG, HFE, GALNT1, SMARCC2, FASTKD2, MAT2B, SYF2, SLC25A22, NGDN, ANAPC2, GOLPH3, RANBP3L, FCER1G, GFRA1, EEF1D, MEN1, FYN, HHEX, PAFAH1B1, BTC, TNFRSF14, CTSL, CARD9, APP, ARL5A, FGF20, HK3, GPX3, HOXB5, DCTN5, ISG20, CDH23, SLC26A2, DRC4, FKBP1B, WDR26, TRPV5, COL1A2, TIMP4, PSMC1, GP1BB, KISS1R, IRF1, CNOT1, SIRT2, ENDOG, AGTR2, CD40, CXCL6, ERCC5, TAL1, ACTA2, MS4A1, COASY, F5, SH3TC2, DECR2, FZD9, P2RX2, SDHA, DRD4, SUPT6H, VIM, HSPG2, PTBP2, PRKCA, IL6, NRP1, EIF2B1, KRT17, BCL6, YES1, GPD1L, GTF2H5, TASP1, PPP1R15B, NOX1, EZH2, BCL2, THBS1, MRPL23, NEK1, FGF19, RNASEH1, ZDHHC12, RHBDF1, CACNA1E, FGA, JMJD1C, OFD1, DCHS1, ITGB4, RELA, GRIN2A, OXCT1, RAB1B, MARK3, ODC1, IL33, ZBTB16, NSUN2, FXR1, POMGNT1, CXCL5, WNT7A, LSM11, ATP6AP1, RIPK1, HYLS1, MAML2, CA1, FGF2, DNAJA1, SOS1, HLA-DRB1, GNAS, HGS, OTUD6B, GLUD1, TMOD4, C3AR1, TAF9, ALG1, RAD51, CHRNE, PLCB1, DAXX, ACSL4, TIA1, RSRC1, CRTAP, CNOT3, CTSK, F11R, TUBB1, PLGLB1, PGAM1, SPG21, LAMC1, APAF1, SLC35A1, FOXP1, PKHD1, TERF2IP, PICALM, CCL3, OR2T1, SMAD5, PPP2R5B, CD207, IFIH1, F2RL1, FOLH1, DLG4, GNAZ, MASP1, DICER1, ITPR1, TWIST1, SOX8, PICK1, MMP14, MYOC, DNM3, BAD, STOML2, KIT, FOXJ1, SERINC1, COX5A, STC1, DDHD1, BRCA1, NCK1, GBX2, GDF5, ANGPT1, CFL2, NEB, CHRNA3, GAD1, MYH11, ATRX, SFRP2, SSU72, MBTPS2, POLH, MYO1D, CAPZA2, ICOSLG, SOX10, NEK11, ATP10A, CTDP1, SLC23A1, LRRK2, LTA4H, SMS, CCL3L3, CCL25, ARL2BP, CCR2, LDLR, SYNE2, SREBF1, PRDM9, TSG101, CSDC2, MRPL34, SCNN1G, TRAPPC4, SF3B4, SCN1B, ABCD4, UBE3B, IMPACT, COL18A1, TDRD6, CHD7, RAD23B, CYP1A2, CTSB, FLNA, TMEM98, PFKFB3, CYP19A1, JUP, FANCA, SLC29A3, OR7A17, LAX1, ITGAL, CASP6, SMARCAL1, NPHP3, ALAD, FHL1, LUZP1, PIGO, MRPS15, NFE2L2, HRAS, ZFP36L1, CYP2W1, SIRT4, RARA, OVOL2, CABP4, MSX2, TNFSF9, DYSF, TGDS, LMBR1, KCNN1, SMO, TBL2, DRD3, MCCC2, ALDOC, SRGAP2, SUCNR1, APOBEC3A, PSMD8, IER5, ALDH4A1, NSD1, BAK1, SLC12A8, HABP4, MAPT, GALK2, C1QBP, UBE3A, PITX1, TAF1B, CDK5RAP2, RPS15, COL4A1, SACS, RPL15, YPEL5, DLX2, NFASC, CAPN3, PSAT1, MOGAT2, CRIPT, RPS6, DCTN1, OPN1MW, PSMB3, PTPRO, SYNE1, ATR, SOCS1, SAA1, CDT1, CAV2, ALDH2, ZNF81, DAPK1, IMPDH1, MYD88, HYAL2, COL5A1, UQCRH, SLC18A2, SLC2A5, DHX9, MUSK, OPRM1, GRB2, TARBP1, ISG15, MAZ, FOXRED1, AGRN, IL12A, STX7, TNP1, CIITA, KCNAB1, PAX7, GATA2, MST1, CA9, KDR, P2RX5, RAD51C, SNX12, TACSTD2, NDUFA1, EPHB2, SLC12A5, MYO5A, RBM39, GRIN1, HRH1, SLC9A1, PLAGL1, STK10, RAD18, KGD4, SLC16A11, GPC3, NEDD4L, PEX13, SMC3, LATS2, SFTPD, RBPMS2, XRCC4, ZBTB7B, LRRC30, RPL6, WDR77, SLC39A14, XRCC2, SON, SLC4A8, SLC12A2, RFC1, LRCH1, PRNP, PTGS1, ATP6V1B2, EGFR, TSPY2, DNM2, RTN4R, ACY1, RYR1, CYBA, IL27, CD180, ANLN, SOD1, CXCL10, THOC2, FGD2, DNAH8, IRAK1, PPARA, CDCA7, PSMC6, ADRB2, EBP, FXN, KIF7, KCNK5, UPF3B, CYFIP1, SLC6A9, ETV2, GRIA2, NEU1, ACAT1, KCNJ16, CLCNKB, GBP1, AURKA, NUP155, TAF5L, MRPL11, RPL22, TNNI3K, PCYT1A, GTPBP1, TGFBR1, CRYBB2, CHTF18, NDUFB2, SLC25A30, SDC1, DGKD, CHRNA10, ACOT9, BAG3, SKIC2, NR1H4, HIP1R, SPRED2, UBE2A, UBOX5, CHD2, AP1M1, SLC40A1, HSPB1, DUSP5, NFIX, PEX7, TAP2, TBC1D5, OR5K1, DTNBP1, IRS1, FTO, DGKQ, LRP3, MYH9, IFT52, CHMP2B, MKNK2, STAT3, A4GALT, NBEAL2, NFKB2, PPP1R9A, RARB, GSN, PANK2, CYBB, BBS4, FXYD2, COL6A3, TCF12, SORL1, KCNQ3, SPTAN1, SOD2, WT1, BRD7, SORD, PPM1L, CALR, HEXB, RTTN, POMT1, THUMPD1, SLC39A13, XRN1, ZNF304, CHN1, DVL1, IFT140, EPS8, SOCS5, SLC29A2, DHODH, AKT1, PSMB6, HHIP, NSUN3, MX1, PMAIP1, CENPM, SOX4, DNAJB2, GPR161, AIPL1, SEMA3E, CBLB, PUM1, RET, SULF1, SLC25A11, YWHAG, DDX47, PSMA5, HPN, TUBGCP2, OR5AR1, MSH4, USP25, NLRP3, PMVK, CYLD, KCND3, C12orf57, HINT1, SMURF2, ZC3H14, FOXH1, SQSTM1, SH3YL1, GATA1, STXBP3, PTK2, SLCO2A1, MECP2, BNC1, SLC17A5, LCP1, HLA-DPA1, HSPA14, APOM, KIF1B, SPAST, CCL2, EPHB3, SCO1, ZSWIM5, PSMD6, PYCR2, PMPCA, RHOBTB2, CYP2C18, SRF, DSP, USP28, ANAPC1, CORO1C, ST3GAL1, TRIO, RCSD1, USP9X, ME1, MAN1B1, SLC25A14, CEP290, ARSB, PDK3, MACF1, RB1CC1, LGALS3, POLG2, SMAD2, CNOT2, CCBE1, COPB2, GLB1, SLC4A7, RACGAP1, ARRB1, ASTN2, TUBB2B, EML4, ELOVL1, LEP, CLDN14, CYP27A1, GPC4, DEAF1, TSLP, HLA-DQB1, ALX3, ABCA1, CTTN, PCDHA7, IL12RB1, TIMM10, CALM3, PPM1E, KLHL15, IGFBP7, CCR6, ERCC2, B4GALT3, ANGPT2, RPL26, ZCWPW1, DAZAP2, PERP, AP2A2, CD55, KIFAP3, RFWD3, S100A10, SDHD, TUBB, GLRX5, ESRRB, ATF4, TMEM107, CCL20, HIC1, LIMK1, CHMP1B, ACACA, PPT1, DNAL1, RHOA, B4GALT4, TMEM67, OR11A1, SOS2, TRIP11, SNX3, HPX, TNIK, PHF13, PSMC2, CPSF1, TGFB1, ZDHHC6, POU3F2, EVL, CCND2, SMARCA4, CITED2, CCDC47, SPTBN1, HERC2, ENG, NBL1, NDUFB11, NPTN, SRGN, KCNQ1, CCDC13, SLC25A24, HERPUD1, IGBP1, SIN3A, HBEGF, AQP2, PLK4, CELSR2, PLOD3, PITPNA, ACSM3, P2RY10, SMARCA2, CYP26A1, DPH1, RECQL5, GALC, LCK, OPA1, SLC25A1, KRTAP10-2, FBN1, SYK, NNT, GMPPB, NEFM, CARD8, AQR, DCN, CDC23, RPL21, TBK1, GPX1, GOSR2, ATP7A, INPP4A, VPS13C, EPHA4, APEX1, PCDH12, ACBD6, OSBPL2, SLC1A7, IFT57, TMPRSS3, DYNC1H1, CLCN7, MYOG, BICD2, STAG2, NDEL1, G6PD, GPNMB, ATP6AP2, ROCK2, SH2D1A, PRKCD, CRB1, SLC16A2, STAT5B, CAV1, DAND5, TRPV6, RAB12, POLR1B, SLC7A7, SLC17A7, WDR35, APLN, FFAR2, FGFR3, HMOX1, USP32, CHAT, PES1, IREB2, BANK1, CTNNB1, GPR37, RAB18, NUP62, TBCE, METTL4, KIF15, BCLAF1, TACR3, ACADVL, CCL5, SMYD3, SAMD9, YEATS2, TRAF2, UBQLN1, FLCN, DHDDS, ABL1, NUP107, BSCL2, MLH1, MYLK2, PTDSS1, HTRA1, CYP1B1, DBNL, DOCK2, ZP3, RPL3, DRG1, FDX1, COL1A1, DNAI2, G6PC1, KIF13A, AFF4, ELAVL4, MLH3, NDE1, PITX2, YTHDF1, HPRT1, CDKL5, RAD21, KIF19, FIS1, GDF3, ELMO3, MAP2K1, ADAMTSL2, SPRN, CHST3, HMGA2, TLR4, KRAS, IFI6, PIK3CA, SOSTDC1, PRKDC, VPS35, DNAJC5, PHKG2, SLC11A2, SNX10, TSPAN17, CDKN2B, XPA, MAPK8, USP7, GMNN, GNRH1, HCN1, NODAL, YTHDC2, CAV3, PARP6, TSEN34, CPSF2, PNPT1, UCHL1, SLC6A11, PSRC1, MMACHC, BMP7, NLRP1, INVS, PARVB, FZD6, PTPN11, C3, DPM3, FGF3, RFC2, PKD1L3, FOXK1, ADRA1B, DNAH1, ORMDL3, RUNX1, ARHGAP21, FAS, TRIP4, TNFRSF21, RPS15A, AUTS2, B3GALT2, TPM2, HDAC4, RUSC2, ANXA6, ARIH1, SMR3A, MT2A, ARF1, FHL2, GADD45A, SSB, TPM4, DDI2, DOCK5, NUB1, RAE1, GNAQ, EP300, ANAPC13, EPB41, SFRP1, MAT2A, ATP6V0A1, ESPN, PRX, FRAS1, VPS18, LRP1, POLR1E, FANCE, ALG11, PSME1, ATF2, TRPC6, PALS1, INPP5D, PHYH, MEF2C, GAK, PIK3CG, RAB11FIP2, CHEK2, CHD4, BAZ1B, PDGFB, SMAD4, AQP3, PLAA, MUTYH, RHOBTB3, PRKCQ, DLL1, LRRC8A, CD9, UBE2T, NPR2, MTF2, DHCR7, TXNDC5, MAPK7, TNFSF15, MRAP, DDX59, WNT10B, RAP1GDS1, KCNN4, EEFSEC, PLCL2, AHI1, CHFR, ATIC, PIGY, AKR1D1, PPIA, TPP1, IDH2, RDX, PDHA1, UCN, MDK, CPT2, ATP6V0D2, PRKAG1, LIMS2, PEX6, RAF1, NFKBIA, SNAP23, DBF4B, DOCK10, COL11A2, ABCA2, GRM2, CTBP1, PPP1CC, CFH, SLC26A6, LRRC8B, IL1B, C4A, ALMS1, LIG3, CDC14B, MCOLN1, MAPK1, SLC8A2, APOA2, SPTLC2, MCOLN3, ATP13A2, NEFH, FAT4, SMAD7, VAC14, HS3ST1, LRP5, DIAPH1, BRAF, PDGFRB, RPS7, HMMR, FKRP, ATAD3A, SLC25A10, RASA3, GRIA3, ARRDC3, PRKCH, NTRK1, GREM1, TERT, RFT1, PDK4, NR2C1, MCL1, DPM2, PLCB3, PIK3R1, STAT4, AQP9, SPTBN2, WRN, RGMA, CAMK2B, ADARB1, STAR, RAB3GAP1, PECR, TRAF3IP2, MVK, CACNG5, CSK, MAP3K5, CLASP1, HDAC11, AASDHPPT, PF4, RHOC, PIK3R2, CTCF, NUP210, WNK1, MYL4, VAMP1, CORO1B, WNT11, NHERF1, B4GALT2, ANXA2, AXIN1, HIRA, HADHB, CACNA1A, PSMD5, ATXN3, PTPN6, PFKL, CAMK1, CHKB, TSEN54, PSMB1, INPP5E, HBB, MFAP5, XBP1, NEK8, HDAC8, NDUFB8, TRAF7, IGF1, SKI, RPL28, NXN, IFT88, KCNK9, NPPC, ACSL1, MDH2, PER3, COL10A1, PPM1D, THRA, RPS2, FBXW11, GABRD, TIPARP, ALB, NUMA1, DPY19L4, PSMA6, MYLK, RCC2, SS18L1, SEC61A1, FGR, AKAP8L, SLC6A8, NR3C1, HGF, SLC22A5, KPNB1, MESP2, GFI1, ZC3H12A, PPP2CA, CASP9, NT5C2, GBA2, HLA-B, TAS2R43, RABL3, ITGA5, IL4R, PDGFC, RASSF2, LYZL6, PTN, IQSEC2, ADIPOQ, INTS1, UNG, ABCD1, FBXO7, KRT10, PARD3, LEF1, MYH4, SMARCB1, ELN, TPR, NT5E, NF2, TGFBR2, CENPE, EFNB2, ADA, IL7R, PIK3CD, CD81, GNAL, DDX6, PBX1, TCF20, LZTS2, COX4I2, SLC35A2, DDX3Y, FOXC1, ACTL6B, MAFB, DDR1, SNAP29, TRPC5, SIL1, LSR, MTAP, MORC2, PLA2G10, DNMT3A, POFUT4, SETD3, ZNF502, LMO2, PSMB8
